Paper: PMC9678809
Gene lists read by software from the paper's tables and supplementary files (Rummagene). Names were converted to human gene symbols, whatever the organism studied; row order is not kept.

Column: mmc1.xlsx-Table_S1-Table_S1_Panel_of_mutations_and_methylations_in_the_BileScreen_test
Caption: Supplementary Tables
Genes (15): AKT1 APC ARID1A AXIN1 BAP1 BRAF CDKN2A CTNNB1 EGFR FBXW7 FGFR2 GNAS HRAS IDH1 IDH2

Column: mmc1.xlsx-Table_S1-Unnamed_1
Caption: Supplementary Tables
Genes (8): KRAS NRAS PIK3CA PPP2R1A PTEN SMAD4 TERT TP53

Column: mmc1.xlsx-Table_S1-Unnamed_3
Caption: Supplementary Tables
Genes (13): APC BNIP3 CCND2 CD1D CDH1 CDH13 CDKN2A CDKN2B CDO1 CNRIP1 DAPK1 DCLK1 DLC1

Column: mmc1.xlsx-Table_S1-Unnamed_4
Caption: Supplementary Tables
Genes (14): DISP3 EBF3 EYA4 FHIT FOXE1 GSTP1 KCNK12 MGMT MLH1 NDRG4 NPTX2 NXPH1 PENK PRKCB

Column: mmc1.xlsx-Table_S1-Unnamed_5
Caption: Supplementary Tables
Genes (12): RASSF1 RUNX3 SALL3 SFRP1 SLIT2 SLIT3 SOX17 TERT TFPI2 TIMP3 VIM ZSCAN18

Column: mmc1.xlsx-Table_S4-Unnamed_2
Caption: Supplementary Tables
Genes (13): ARID1A BAP1 CDKN2A CTNNB1 FGFR2 GNAS IDH1 KRAS NRAS PIK3CA SMAD4 TERT TP53

Column: mmc1.xlsx-Table_S8-Unnamed_2
Caption: Supplementary Tables
Genes (9): ARID1A CDKN2A CTNNB1 GNAS KRAS NRAS PIK3CA SMAD4 TP53
